Paper: PMC7185466 (part 1 of 2)
Source: Rummagene, which extracts columns of genes from supplementary tables. Genes are given as human symbols even where the study used another organism, and not in the table's order.

Column: mmc11.xls-Total_ID_s-2000-2011_Ingenuity_Systems_Inc_All_rights_reserved
Caption: 540 proteins are commonly expressed in both airway epithelia (Fig. SD4, details available in **Table SD7**)  Table SD7Bronchial vs nasal epithelium proteome
Genes (1612): A2M, AAAS, ABCA13, ABCA7, ABCB10, ABCB6, ABCB7, ABCB8, ABCC1, ABCC3, ABCC4, ABCD1, ABCD3, ABHD11, ABHD12, ABHD14B, ABHD16A, ABHD6, ACAD8, ACAD9, ACADM, ACADS, ACADSB, ACADVL, ACAT1, ACBD3, ACIN1, ACLY, ACO1, ACO2, ACOT2, ACOX3, ACP2, ACSF2, ACSL1, ACSL3, ACSL5, ACSS1, ACTA1, ACTA2, ACTB, ACTBL2, ACTN1, ACTN4, ACTR2, ACTR3, ADAM10, ADAR, ADH1A, ADH1C, ADH7, AFG3L2, AGK, AGPAT3, AGPAT5, AGR2, AGR3, AGTPBP1, AHCY, AHNAK, AHSG, AIFM1, AK1, AK2, AK3, AKAP4, AKR1A1, AKR1B1, AKR1B10, AKR1C1, AKR1C2, AKR1C3, AKR1D1, AKR7A2, AKR7A3, ALAD, ALB, ALCAM, ALDH16A1, ALDH18A1, ALDH1A1, ALDH2, ALDH3A1, ALDH3A2, ALDH3B1, ALDH4A1, ALDH5A1, ALDH7A1, ALDH9A1, ALDOA, ALDOC, ALG1, ALG14, ALG2, ALG5, ALG9, ALOX15, ALOX5AP, ALPL, AMER2, AMY1A, AMY2A, ANK1, ANK2, ANK3, ANPEP, ANXA1, ANXA11, ANXA2, ANXA3, ANXA4, ANXA5, ANXA6, ANXA7, AP1G1, AP2A1, AP3B1, APEH, APEX1, APOA1, APOB, APOE, APOL2, APOOL, APRT, AQP5, ARCN1, ARF1, ARF4, ARF5, ARF6, ARFGEF3, ARHGAP1, ARHGDIA, ARHGDIB, ARL6IP5, ARMC10, ARMCX3, ARPC2, ARPC3, ARPC4, ARSD, ASAH1, ASPH, ASS1, ATAD3A, ATAD3B, ATIC, ATL3, ATP12A, ATP13A1, ATP1A1, ATP1B1, ATP1B3, ATP2A1, ATP2A2, ATP2A3, ATP2B1, ATP2B4, ATP2C1, ATP5F1A, ATP5F1B, ATP5F1C, ATP5F1D, ATP5ME, ATP5MF, ATP5MG, ATP5PB, ATP5PO, ATP6AP1, ATP6V0A1, ATP6V0A2, ATP6V0A4, ATP6V0C, ATP6V1A, ATP6V1E1, ATP7B, ATP8B1, ATP9A, AZGP1, AZU1, B2M, B3GAT3, B3GNT3, B4GALT4, BASP1, BAX, BCAM, BCAP29, BCAP31, BCAS1, BDH1, BLVRA, BLVRB, BPGM, BPI, BPIFA1, BPIFB2, BPTF, BRCA2, BRI3BP, BSG, C1QBP, C2CD2L, C3, C4A, C4B, C4BPA, C8G, CA2, CA3, CA6, CACNA1C, CAD, CALM2, CALML3, CALR, CALU, CAMP, CAND1, CANX, CAP1, CAPG, CAPN1, CAPN2, CAPN5, CAPNS1, CAPS, CAPSL, CAPZA1, CAPZB, CAST, CAT, CBR1, CBX3, CCAR1, CCAR2, CCDC17, CCDC47, CCDC51, CCDC57, CCDC78, CCN1, CCNB1, CCNB3, CCT2, CCT3, CCT4, CCT5, CCT8, CD14, CD38, CD44, CD47, CD59, CD63, CD74, CD81, CD82, CD9, CDC37, CDC42, CDC50A, CDC50B, CDCP1, CDH1, CDIPT, CDS1, CDS2, CEP135, CERS2, CETN2, CFAP44, CFL1, CFL2, CGN, CHCHD2, CHCHD3, CHD4, CHDH, CHMP4B, CIMAP1B, CISD1, CISD2, CKAP4, CKB, CKMT1B, CLCC1, CLDN1, CLDN3, CLIC1, CLIC6, CLINT1, CLPTM1, CLPTM1L, CLTA, CLTC, CLTCL1, CLU, CMPK1, CNDP2, CNN1, CNNM3, CNOT1, CNP, COA3, COASY, COL1A1, COL1A2, COL6A1, COL6A2, COL6A3, COL7A1, COPA, COPB1, COPB2, COPS4, CORO1A, COX4I1, COX5A, COX5B, COX6B1, COX6C, COX7A2, COX7B, COXFA4, CP, CPD, CPOX, CPT1A, CPT2, CROCC, CRYM, CRYZ, CS, CSNK2A1, CSNK2A2, CSTB, CTNNA1, CTNNB1, CTNND1, CTSB, CTSD, CTSG, CTTN, CYB561, CYB5A, CYB5B, CYB5R1, CYB5R3, CYBA, CYBB, CYC1, CYFIP1, CYP1B1, CYP20A1, CYP2A6, CYP2J2, CYP2S1, CYP3A43, CYP3A7, CYP4B1, CYP4F11, CYP4F12, CYP4F2, DAD1, DARS1, DBNL, DCD, DCTN2, DCXR, DDB1, DDOST, DDRGK1, DDX17, DDX18, DDX21, DDX39A, DDX3X, DDX46, DDX5, DDX51, DDX6, DECR1, DERL1, DES, DGAT1, DHCR7, DHODH, DHRS13, DHRS3, DHRS4, DHRS7B, DHRS9, DHX15, DHX30, DHX9, DIDO1, DLAT, DLD, DLST, DMBT1, DNAH5, DNAH8, DNAH9, DNAJA3, DNAJB12, DNAJB13, DNAJB6, DNAJC10, DNAJC11, DNAJC13, DNAL1, DNALI1, DPP3, DSG1, DSG2, DSG3, DSP, DUOX1, DUOX2, DYNC1H1, DYNC1I2, DYNC2H1, DYSF, ECE1, ECH1, ECHS1, ECI1, ECSIT, EEF1A1, EEF1B2, EEF1D, EEF1G, EEF2, EFTUD2, EGFR, EHD4, EHHADH, EIF2S1, EIF3A, EIF3C, EIF4A1, EIF4B, EIF4G1, EIF4G2, ELANE, ELAPOR1, ELAVL1, ELMOD2, EMC1, EMC3, EMC6, EMD, ENDOD1, ENO1, ENO3, ENTPD3, EPB41L1, EPB42, EPCAM, EPHA2, EPHX1, EPPK1, EPRS1, EPX, ERAP1, ERBB2, ERGIC1, ERH, ERLIN1, ERLIN2, ERMP1, ERN2, ERO1A, ERP29, ERP44, ESYT1, ESYT2, ETFA, ETFB, ETFDH, ETHE1, EVPL, EWSR1, EXD2, EZR, F11R, F3, FABP5, FAF2, FAM120A, FAM120B, FAM162A, FAM174A, FAM3C, FAM3D, FAM81B, FASN, FBL, FBP1, FDFT1, FDPS, FDXR, FECH, FER1L6, FGA, FGB, FGG, FH, FKBP11, FKBP8, FLG2, FLNA, FLNB, FLOT1, FLOT2, FMO3, FN1, FN3K, FST, FTH1, FTL, FUBP1, FUS, FUT2, FUT3, FUT6, FUT8, G3BP1, GAA, GALM, GALNT1, GALNT12, GALNT4, GALNT5, GALNT7, GANAB, GAR1, GCC1, GCLC, GCN1, GDAP1, GDE1, GDI1, GDI2, GDPD3, GET1, GFPT1, GHITM, GLB1, GLCE, GLG1, GLIPR2, GLO1, GLOD4, GLUD1, GLUD2, GLUL, GNA11, GNA13, GNAI1, GNAI2, GNAI3, GNAS, GNB1, GNB4, GNG12, GNG5, GOLGB1, GOLM1, GOLM2, GOLT1B, GOSR1, GOT2, GPAA1, GPD2, GPI, GPR107, GPX1, GRAMD2B, GRHPR, GSN, GSR, GSTA1, GSTA2, GSTK1, GSTO1, GSTP1, GSTT1, GTF2I, GYPA, H1-0, H1-1, H1-10, H1-2, H1-5, H1-6, H2AC1, H2AC11, H2AC20, H2AC7, H2AZ2, H2BC1, H2BC21, H2BC3, H2BC5, H3C7, H4C14, HACD3, HACL2, HADH, HADHA, HADHB, HBA2, HBD, HBG1, HBG2, HDGF, HDLBP, HEBP2, HEXB, HIBADH, HIBCH, HINT1, HINT2, HK1, HK2, HLA-A, HLA-B, HLA-DQB1, HLA-DRA, HLA-DRB1, HLA-DRB3, HM13, HMGA1, HMGB2, HMGCL, HMGCS2, HMGN1, HMGN2, HMOX2, HNRNPA1, HNRNPA1L2, HNRNPA2B1, HNRNPA3, HNRNPC, HNRNPCL1, HNRNPD, HNRNPDL, HNRNPF, HNRNPH1, HNRNPH3, HNRNPK, HNRNPL, HNRNPM, HNRNPR, HNRNPU, HNRNPUL2, HOXA4, HOXB4, HP, HP1BP3, HPR, HPX, HSD11B2, HSD17B10, HSD17B11, HSD17B12, HSD17B13, HSD17B4, HSD17B8, HSDL2, HSP90AA1, HSP90AB1, HSP90B1, HSPA1A, HSPA1B, HSPA1L, HSPA2, HSPA4, HSPA4L, HSPA5, HSPA6, HSPA8, HSPA9, HSPB1, HSPD1, HSPE1, HSPH1, HTATIP2, HTT, HYOU1, IARS1, IARS2, ICAM3, IDH1, IDH2, IDH3A, IDH3B, IFI16, IFITM1, IFT27, IGF1R, ILF3, IMMT, IMPA1, INA, IPO7, IQGAP1, ITGA2, ITGA3, ITGA6, ITGAM, ITGAV, ITGB1, ITGB2, ITGB4, ITPR1, ITPR3, ITPRIP, IVL, JAGN1, JUP, KCTD12, KHSRP, KIAA1217, KIAA2013, KIDINS220, KIF5B, KPNB1, KRAS, KRT1, KRT10, KRT13, KRT14, KRT15, KRT16, KRT17, KRT18, KRT19, KRT2, KRT23, KRT24, KRT3, KRT4, KRT5, KRT6A, KRT7, KRT8, KRT80, KRT9, KTN1, LACRT, LAMP1, LAMP2, LAP3, LAS1L, LASP1, LBR, LCN2, LCP1, LDHA, LDHB, LEMD3, LETM1, LETMD1, LGALS3, LGALS3BP, LIMA1, LLGL2, LMAN1, LMAN2, LMF2, LMNA, LMNB1, LMNB2, LMO7, LNPK, LONP1, LPCAT2, LPCAT3, LPCAT4, LPGAT1, LRBA, LRIG1, LRPPRC, LRRC45, LRRC47, LRRC59, LRRFIP1, LSR, LSS, LTA4H, LTF, LXN, LY6D, LYN, LYPLA1, LYST, LYZ, LZTFL1, M6PR, MACF1, MACROH2A1, MAGT1, MAN2A1, MAOA, MAOB, MAP4, MAPK11, MARCKS, MARCKSL1, MATR3, MBOAT2, MCCC1, MCCC2, MCU, MDH1, MDH2, ME2, MFF, MFN2, MGAT1, MGAT2, MGST1, MGST2, MGST3, MICU2, MLEC, MLF1, MLF2, MMGT1, MMP9, MNDA, MOGS, MPC2, MPO, MPST, MRPL12, MRPL15, MSN, MST1R, MT-ATP8, MT-CO2, MT-ND1, MT-ND4, MT-ND5, MTCH1, MTCH2, MTDH, MTFP1, MTHFD1, MTLN, MUC1, MUC13, MUC16, MUC2, MUC4, MUC5AC, MUC5B, MVP, MX1, MXRA7, MYADM, MYBBP1A, MYH10, MYH11, MYH14, MYH9, MYL12A, MYL12B, MYL6, MYL6B, MYO1B, MYO1C, MYO1D, MYO5B, MYO5C, MYO6, MYO7B, MYOF, NACA, NAGK, NALCN, NAMPT, NANS, NAP1L4, NAPA, NAPRT, NAPSA, NASP, NAT10, NAV3, NAXE, NCEH1, NCKAP1, NCLN, NCSTN, NDC1, NDUFA12, NDUFA13, NDUFB10, NDUFB4, NDUFB6, NDUFB7, NDUFB8, NDUFC2, NDUFS1, NDUFS2, NDUFS3, NDUFS7, NDUFS8, NDUFV2, NEB, NECTIN4, NHERF1, NHP2, NIBAN1, NIBAN2, NIPSNAP1, NIPSNAP2, NLN, NLRX1, NME1, NME3, NME7, NNT, NOLC1, NOMO1, NOMO2, NONO, NOP56, NOP58, NOS2, NPC1, NPC2, NPEPPS, NPTN, NQO1, NSDHL, NSF, NUCB1, NUCB2, NUCLEOLIN, NUDC, NUDT21, NUMA1, NUP155, NUP160, NUP188, NUP205, NUP210, NUP93, OAS2, OAT, OCIAD1, OCIAD2, ODF2, OGDH, OLA1, OPA1, OSBPL5, OSBPL8, OSTC, OTUB1, OXA1L, OXCT1, P4HB, PABPC1, PACRG, PAFAH1B1, PARK7, PBXIP1, PCBP2, PCM1, PCNT, PCYOX1, PDCD11, PDCD6, PDCD6IP, PDHB, PDIA3, PDIA4, PDIA6, PDLIM1, PDXDC1, PDXK, PDZD2, PEBP1, PELP1, PEX11B, PFKL, PFKP, PFN1, PGAM1, PGAM5, PGD, PGK1, PGK2, PGLS, PGM1, PGRMC1, PGRMC2, PHB2, PI4K2A, PIGG, PIGO, PIGR, PIP, PKM, PKP1, PKP2, PKP3, PKP4, PLA2R1, PLCB4, PLD2, PLEC, PLLP, PLPP3, PLS1, PLXNB2, PML, PNN, PNP, PNPLA6, POC5, PODXL, POF1B, POLR3A, POR, POTEE, PPA2, PPIB, PPIF, PPL, PPOX, PPP1CA, PPP1R9B, PPP2R1A, PRAF2, PRDX1, PRDX2, PRDX3, PRDX4, PRDX5, PRDX6, PREB, PRKAR2A, PRKCSH, PRKDC, PRODH, PROM1, PROM2, PRPF19, PRPF6, PRPF8, PRPS1L1, PRRC2A, PRSS8, PRTN3, PSAP, PSEN1, PSMA1, PSMA2, PSMA3, PSMA5, PSMA6, PSMB2, PSMB3, PSMB4, PSMB6, PSMB8, PSMB9, PSMC2, PSMC3, PSMD1, PSMD11, PSMD2, PSMD3, PSME1, PSME2, PTBP1, PTDSS2, PTGES, PTGFRN, PTMA, PTMS, PTPA, PTPMT1, PTPN1, PTPRC, PTPRJ, PYGB, PYGL, PYGM, PZP, QPCTL, QSOX1, RAB10, RAB11A, RAB13, RAB14, RAB18, RAB1A, RAB21, RAB22A, RAB2A, RAB2B, RAB35, RAB37, RAB3B, RAB3D, RAB5A, RAB5B, RAB5C, RAB6A, RAB7A, RAC1, RAC2, RACK1, RAD23B, RAI1, RALA, RALY, RAN, RANBP2, RAP1A, RARS1, RBBP4, RBM14, RBMX, RBMXL1, RCN1, RDH10, RDH11, RDH14, REEP5, RER1, RETREG3, RETSAT, RGS7, RHBDD2, RHOA, RHOC, RHOG, RHOT2, RIGI, RMDN3, RMND1, RNASE3, RNF213, RNH1, RNPEP, RPL10, RPL10L, RPL11, RPL13, RPL14, RPL17, RPL18, RPL18A, RPL19, RPL22, RPL23, RPL23A, RPL24, RPL26, RPL26L1, RPL27A, RPL28, RPL3, RPL31, RPL32, RPL34, RPL35, RPL35A, RPL36AL, RPL4, RPL5, RPL6, RPL7, RPL8, RPLP2, RPN1, RPN2, RPS10, RPS13, RPS14, RPS16, RPS18, RPS19, RPS20, RPS21, RPS23, RPS25, RPS27, RPS28, RPS3, RPS3A, RPS4X, RPS5, RPS6, RPS7, RPS8, RPS9, RPSA, RRAS2, RRBP1, RSL1D1, RSPH9, RTN3, RTN4, RUVBL1, RUVBL2, RYR1, RYR2, S100A10, S100A11, S100A14, S100A16, S100A3, S100A4, S100A6, S100A8, S100A9, S100P, SACK1H, SACM1L, SAFB, SAMHD1, SAMM50, SARS2, SAXO6, SCAMP1, SCAMP2, SCAMP3, SCARB2, SCCPDH, SCEL, SCGB1A1, SCGB3A1, SCN10A, SCP2, SCPEP1, SCRIB, SDC1, SDC4, SDHA, SDHB, SDR16C5, SEC11A, SEC11C, SEC16A, SEC22B, SEC23IP, SEC61A1, SEC62, SEC63, SELENBP1, SELENOS, SELENOT, SERINC1, SERPINA1, SERPINB1, SERPINB3, SERPINB4, SERPINB5, SERPINB6, SERPINC1, SET, SF3A3, SF3B1, SF3B3, SFN, SFPQ, SFTPB, SFXN1, SFXN2, SFXN3, SFXN4, SGPL1, SH3BGRL, SHMT2, SIGIRR, SLC12A2, SLC12A6, SLC12A7, SLC16A1, SLC16A3, SLC1A4, SLC1A5, SLC20A2, SLC22A6, SLC25A1, SLC25A10, SLC25A11, SLC25A12, SLC25A13, SLC25A17, SLC25A20, SLC25A22, SLC25A24, SLC25A3, SLC25A31, SLC25A35, SLC25A4, SLC25A40, SLC25A5, SLC25A6, SLC27A1, SLC27A2, SLC27A3, SLC27A4, SLC2A1, SLC2A14, SLC30A5, SLC30A7, SLC33A1, SLC35A1, SLC35A3, SLC35B2, SLC37A4, SLC3A2, SLC44A1, SLC44A2, SLC44A4, SLC4A1, SLC4A4, SLC5A1, SLC66A2, SLC67A1, SLC6A14, SLC75A1, SLC9A1, SMARCA2, SMARCA5, SMC1A, SMC3, SMC6, SMPD2, SMPD3, SMPD4, SNAP23, SNCA, SND1, SNRNP200, SNRNP70, SNRPA1, SNRPD2, SNRPD3, SNRPF, SNRPG, SNRPN, SNTN, SNX5, SOAT1, SOD1, SOD2, SORD, SORL1, SPAG6, SPATA18, SPCS2, SPCS3, SPEG, SPEN, SPR, SPTA1, SPTAN1, SPTB, SPTBN1, SPTBN2, SRF, SRI, SRP68, SRPRA, SRPRB, SRRM2, SRRT, SRSF1, SRSF2, SRSF3, SRSF7, SRSF9, SSB, SSR1, SSR3, SSR4, ST13, ST14, ST3GAL4, STAT3, STEAP4, STIM1, STIM2, STING1, STIP1, STK11IP, STOM, STOML2, STOML3, STS, STT3A, STX12, STX18, STX4, STX5, STX7, STX8, STXBP3, SUCLA2, SUCLG1, SUCLG2, SUN1, SUN2, SURF1, SURF4, SYNCRIP, SYNE1, SYNE2, SYNGR1, SYNGR2, SYNJ2, SYNJ2BP, SYVN1, TACSTD2, TAGLN, TAGLN2, TALDO1, TAP1, TAP2, TAPBP, TAPBPL, TARDBP, TBC1D1, TBL2, TCIRG1, TCOF1, TCP1, TECR, TEX10, TF, TFRC, TGM2, THRAP3, TIMM17B, TIMM50, TJP2, TJP3, TKT, TLN1, TLR3, TM7SF2, TM9SF1, TM9SF2, TM9SF3, TM9SF4, TMBIM6, TMC4, TMCO1, TMED1, TMED10, TMED2, TMED4, TMED7, TMED9, TMEM109, TMEM126A, TMEM128, TMEM14C, TMEM165, TMEM192, TMEM205, TMEM214, TMEM231, TMEM33, TMEM43, TMEM63A, TMEM63B, TMEM65, TMEM67, TMEM70, TMEM87A, TMPO, TMPRSS11D, TMPRSS4, TMSB4X, TMT1A, TMTC3, TMUB1, TMX1, TMX3, TMX4, TOMM22, TOMM40, TOMM6, TOMM70, TOP2B, TOR1AIP1, TPBG, TPD52, TPI1, TPM1, TPM3, TPM4, TPP1, TPP2, TPPP3, TRAM1, TRAP1, TRIM28, TRIM29, TRIM56, TRIP11, TRIP12, TRPM4, TSGA10, TSPAN3, TST, TTBK2, TTN, TTR, TUBA1A, TUBA1C, TUBA4A, TUBAL3, TUBB, TUBB1, TUBB2A, TUBB2B, TUBB4B, TUBB6, TUFM, TUSC3, TXN, TXNDC5, TXNRD1, TYMP, U2AF1, UBA1, UBB, UBC, UBE2N, UBE2V1, UBE2V2, UBR4, UBXN1, UBXN4, UFL1, UGDH, UGGT1, UGP2, UGT1A6, UGT2A1, UNC93B1, UPF1, UPK3BL1, UQCRB, UQCRC1, UQCRC2, UQCRFS1, UQCRQ, USE1, USO1, USP5, USP9X, UTRN, VAC14, VAMP2, VAMP8, VANGL1, VAPA, VARS1, VASP, VAT1, VCL, VCP, VDAC1, VDAC2, VDAC3, VIM, VPS13C, VPS35, VTI1B, VTN, VWA8, WARS1, WASHC4, WDR1, WFS1, WWC1, XRCC5, XRCC6, YARS2, YBX1, YBX3, YIF1A, YIPF3, YIPF6, YME1L1, YWHAB, YWHAE, YWHAG, YWHAH, YWHAZ, ZDHHC13, ZG16B, ZMPSTE24, ZNF185, ZNF639

Column: mmc11.xls-A-Unnamed_2
Caption: 540 proteins are commonly expressed in both airway epithelia (Fig. SD4, details available in **Table SD7**)  Table SD7Bronchial vs nasal epithelium proteome
Genes (769): A2M, ABHD11, ABHD14B, ACAD8, ACAD9, ACADM, ACADS, ACADSB, ACADVL, ACAT1, ACLY, ACO2, ACOT2, ACOX3, ACSF2, ACSS1, ACTA1, ACTB, ACTN1, ACTN4, ACTR3, ADH7, AGR2, AGR3, AGTPBP1, AHCY, AHSG, AIFM1, AK1, AK2, AK3, AKR1A1, AKR1B1, AKR1C1, AKR1C2, AKR1C3, AKR1D1, AKR7A2, AKR7A3, ALAD, ALB, ALCAM, ALDH16A1, ALDH18A1, ALDH1A1, ALDH2, ALDH3A1, ALDH3A2, ALDH3B1, ALDH4A1, ALDH7A1, ALDH9A1, ALDOA, ALOX15, AMY1A, AMY2A, ANK1, ANK2, ANK3, ANXA1, ANXA11, ANXA2, ANXA3, ANXA4, ANXA5, ANXA7, APEH, APEX1, APOA1, APOB, APOE, APRT, ARCN1, ARF1, ARF4, ARF5, ARF6, ARPC4, ASAH1, ATAD3A, ATAD3B, ATIC, ATP1A1, ATP1B1, ATP1B3, ATP2A1, ATP2A2, ATP2A3, ATP5F1A, ATP5F1B, ATP5F1C, ATP5F1D, ATP5ME, ATP5MG, ATP5PB, ATP5PO, ATP6V1E1, AZU1, B2M, BASP1, BCAP31, BLVRA, BLVRB, BPGM, BPIFA1, BPIFB2, BPTF, BRCA2, C1QBP, C3, C4B, C8G, CA2, CA3, CA6, CACNA1C, CALM2, CALR, CAND1, CANX, CAP1, CAPG, CAPN1, CAPN2, CAPNS1, CAPS, CAPSL, CAPZA1, CAT, CBR1, CCAR1, CCAR2, CCN1, CCNB1, CCNB3, CCT2, CCT3, CCT4, CCT5, CCT8, CD9, CDC42, CETN2, CFL1, CFL2, CGN, CHCHD2, CHMP4B, CISD1, CKAP4, CKB, CKMT1B, CLIC1, CLTC, CLTCL1, CLU, CMPK1, CNDP2, COASY, COL1A1, COL1A2, COL6A1, COL6A2, COL6A3, COPA, COPB2, COPS4, COX4I1, COX5B, COX6B1, COX7A2, COXFA4, CP, CPOX, CPT2, CRYZ, CS, CSNK2A1, CSNK2A2, CSTB, CTNNA1, CTNNB1, CTNND1, CTSB, CTSD, CTSG, CYB5A, CYB5R1, CYB5R3, CYP3A43, CYP3A7, DAD1, DCXR, DDB1, DDOST, DDX46, DECR1, DES, DHRS4, DHRS7B, DHRS9, DHX9, DLAT, DLD, DLST, DMBT1, DNAH5, DNAH9, DNAJB13, DNAJB6, DNAJC10, DNAL1, DNALI1, DPP3, DSG1, DSP, DYNC1H1, ECH1, ECHS1, ECI1, EEF1A1, EEF1G, EEF2, EFTUD2, EIF2S1, EIF4A1, ELANE, ELAVL1, EMC1, ENO1, ENO3, EPB42, EPHX1, ERAP1, ERLIN1, ERLIN2, ERO1A, ERP29, ETFA, ETFB, ETFDH, EZR, FABP5, FAM3C, FBL, FDPS, FDXR, FGA, FGB, FGG, FH, FLNA, FLNB, FN3K, FST, FTH1, FTL, FUBP1, GALM, GANAB, GCC1, GCLC, GDI1, GDI2, GLG1, GLIPR2, GLO1, GLOD4, GLUD1, GLUD2, GNA11, GNA13, GNB4, GOT2, GPD2, GPI, GPX1, GRAMD2B, GRHPR, GSN, GSR, GSTA2, GSTK1, GSTO1, GSTP1, GSTT1, GTF2I, GYPA, H1-0, H1-1, H1-10, H1-2, H1-5, H1-6, H2AC1, H2AC11, H2AC20, H2AC7, H2AZ2, H2BC1, H2BC21, H2BC3, H2BC5, H3C7, H4C14, HADH, HADHA, HADHB, HBA2, HBD, HBG1, HBG2, HEBP2, HIBADH, HIBCH, HINT1, HINT2, HK1, HK2, HLA-A, HMGA1, HMGB2, HMGCL, HNRNPA1, HNRNPA2B1, HNRNPA3, HNRNPC, HNRNPH1, HNRNPH3, HNRNPK, HNRNPL, HNRNPM, HNRNPU, HOXB4, HP, HPR, HPX, HSD17B10, HSD17B13, HSD17B4, HSD17B8, HSDL2, HSP90AA1, HSP90AB1, HSP90B1, HSPA1A, HSPA1B, HSPA1L, HSPA2, HSPA4L, HSPA5, HSPA6, HSPA8, HSPA9, HSPB1, HSPD1, HSPE1, HSPH1, HYOU1, IARS1, IARS2, IDH1, IDH2, IDH3A, IDH3B, IFT27, IMMT, IMPA1, INA, IPO7, IQGAP1, ITGA2, JUP, KCTD12, KPNB1, KRAS, KRT80, KTN1, LACRT, LAMP1, LAMP2, LAP3, LCN2, LCP1, LDHA, LDHB, LETM1, LGALS3, LIMA1, LMAN2, LMNA, LMNB1, LMNB2, LONP1, LRBA, LRPPRC, LRRC45, LRRC59, LTA4H, LTF, LXN, LYPLA1, LYZ, LZTFL1, MACF1, MACROH2A1, MAOA, MAOB, MAP4, MAPK11, MATR3, MCCC1, MCCC2, MDH1, MDH2, ME2, MGST3, MLF1, MLF2, MOGS, MPO, MPST, MRPL12, MSN, MTCH1, MTCH2, MTHFD1, MUC2, MVP, MX1, MYH14, MYH9, MYL12A, MYL12B, MYL6, MYL6B, MYOF, NALCN, NANS, NAPA, NAPSA, NAXE, NDUFB10, NDUFS1, NDUFS3, NDUFV2, NHP2, NIPSNAP1, NIPSNAP2, NME1, NME7, NNT, NPC2, NPEPPS, NQO1, NUCB2, NUDT21, NUMA1, OAT, ODF2, OGDH, OLA1, OXA1L, P4HB, PACRG, PARK7, PCBP2, PCNT, PDCD6, PDCD6IP, PDHB, PDIA3, PDIA4, PDIA6, PDLIM1, PDZD2, PEBP1, PFN1, PGAM1, PGAM5, PGD, PGK1, PGK2, PGLS, PGRMC1, PHB2, PIGR, PIP, PKM, PKP4, PLA2R1, PLCB4, PLEC, PLS1, PNP, POLR3A, POR, PPA2, PPIB, PPIF, PPL, PPOX, PPP1R9B, PPP2R1A, PRDX1, PRDX2, PRDX3, PRDX5, PRDX6, PRKCSH, PRKDC, PRODH, PRPF8, PRPS1L1, PSAP, PSMA1, PSMA2, PSMA3, PSMA5, PSMA6, PSMB3, PSMB4, PSMB6, PSMB8, PSMB9, PSMC3, PSMD1, PSMD11, PSMD2, PSMD3, PSME1, PSME2, PTBP1, PTPA, PYGB, PYGL, PYGM, PZP, RAB11A, RAB14, RAB18, RAB1A, RAB2A, RAB2B, RAB3B, RAB5C, RAB6A, RAB7A, RAC1, RAC2, RACK1, RALY, RAN, RAP1A, RARS1, RBMX, RBMXL1, RDH14, REEP5, RGS7, RHOA, RHOC, RHOT2, RIGI, RNPEP, RPL10L, RPL11, RPL13, RPL14, RPL18, RPL18A, RPL22, RPL23, RPL23A, RPL24, RPL26, RPL27A, RPL28, RPL31, RPL36AL, RPL7, RPL8, RPLP2, RPN1, RPN2, RPS10, RPS13, RPS14, RPS16, RPS18, RPS19, RPS23, RPS25, RPS3, RPS3A, RPS4X, RPS5, RPS8, RPS9, RPSA, RSPH9, RTN4, RUVBL1, RUVBL2, RYR1, RYR2, S100A11, S100A3, S100A4, S100A6, S100A8, S100A9, S100P, SAMHD1, SAMM50, SARS2, SAXO6, SCCPDH, SCGB1A1, SCGB3A1, SCN10A, SCP2, SCPEP1, SDHA, SDHB, SEC11A, SEC22B, SELENBP1, SERPINA1, SERPINB1, SERPINB3, SERPINB4, SERPINB6, SERPINC1, SET, SF3B1, SF3B3, SFN, SFPQ, SFTPB, SFXN1, SFXN3, SLC22A6, SLC25A1, SLC25A10, SLC25A11, SLC25A12, SLC25A13, SLC25A24, SLC25A3, SLC25A31, SLC25A4, SLC25A5, SLC25A6, SLC27A2, SLC2A1, SLC4A1, SMC1A, SMC3, SMC6, SNCA, SND1, SNRNP200, SNRPA1, SNRPD2, SNRPD3, SNRPG, SNRPN, SNX5, SOD1, SOD2, SPAG6, SPATA18, SPR, SPTA1, SPTAN1, SPTB, SPTBN1, SRF, SRI, SRSF1, SRSF3, SRSF9, SSB, ST13, STING1, STIP1, STOM, STOML2, SUCLA2, SUCLG1, SUCLG2, SYNCRIP, SYNJ2, TAGLN, TAGLN2, TALDO1, TF, TGM2, TKT, TMED10, TMED2, TMED9, TMEM109, TMEM14C, TMEM33, TMEM70, TMT1A, TOMM22, TOP2B, TPD52, TPI1, TPM3, TPP1, TPP2, TPPP3, TRAP1, TRIM28, TSGA10, TST, TTBK2, TTN, TTR, TUBA1A, TUBA1C, TUBA4A, TUBAL3, TUBB1, TUBB2A, TUBB2B, TUBB6, TUFM, TXN, TXNDC5, TXNRD1, TYMP, UBA1, UBB, UBE2N, UBE2V1, UBE2V2, UGDH, UGGT1, UGP2, UPF1, UQCRC1, UQCRC2, VAC14, VAMP8, VAPA, VARS1, VAT1, VCL, VCP, VDAC1, VDAC2, VDAC3, VIM, VPS35, VTN, WARS1, WWC1, XRCC5, XRCC6, YWHAB, YWHAE, YWHAZ, ZG16B, ZNF639

Column: mmc11.xls-B-Unnamed_2; mmc10.xls-A-Unnamed_2; mmc6.xls-IPA-Symbol
Caption: 540 proteins are commonly expressed in both airway epithelia (Fig. SD4, details available in **Table SD7**)  Table SD7Bronchial vs nasal epithelium proteome
Genes (1352): A2M, AAAS, ABCA13, ABCA7, ABCB10, ABCB6, ABCB7, ABCB8, ABCC1, ABCC3, ABCC4, ABCD1, ABCD3, ABHD12, ABHD16A, ABHD6, ACAD9, ACADM, ACADS, ACADVL, ACAT1, ACBD3, ACIN1, ACO1, ACO2, ACP2, ACSL1, ACSL3, ACSL5, ACTA2, ACTB, ACTBL2, ACTN1, ACTN4, ACTR2, ACTR3, ADAM10, ADAR, ADH1A, ADH1C, ADH7, AFG3L2, AGK, AGPAT3, AGPAT5, AGR2, AGR3, AHCY, AHNAK, AIFM1, AK1, AK2, AK3, AKAP4, AKR1A1, AKR1B10, AKR1C1, AKR1C2, AKR7A2, ALB, ALCAM, ALDH16A1, ALDH18A1, ALDH1A1, ALDH2, ALDH3A1, ALDH3A2, ALDH3B1, ALDH5A1, ALDH7A1, ALDH9A1, ALDOA, ALDOC, ALG1, ALG14, ALG2, ALG5, ALG9, ALOX15, ALOX5AP, ALPL, AMER2, ANK1, ANK3, ANPEP, ANXA1, ANXA11, ANXA2, ANXA3, ANXA4, ANXA5, ANXA6, ANXA7, AP1G1, AP2A1, AP3B1, APEX1, APOA1, APOL2, APOOL, APRT, AQP5, ARCN1, ARF1, ARFGEF3, ARHGAP1, ARHGDIA, ARHGDIB, ARL6IP5, ARMC10, ARMCX3, ARPC2, ARPC3, ARPC4, ARSD, ASAH1, ASPH, ASS1, ATAD3A, ATIC, ATL3, ATP12A, ATP13A1, ATP1A1, ATP1B1, ATP1B3, ATP2A1, ATP2A2, ATP2A3, ATP2B1, ATP2B4, ATP2C1, ATP5F1A, ATP5F1B, ATP5F1C, ATP5ME, ATP5MF, ATP5MG, ATP5PB, ATP5PO, ATP6AP1, ATP6V0A1, ATP6V0A2, ATP6V0A4, ATP6V0C, ATP6V1A, ATP6V1E1, ATP7B, ATP8B1, ATP9A, AZGP1, B3GAT3, B3GNT3, B4GALT4, BASP1, BAX, BCAM, BCAP29, BCAP31, BCAS1, BDH1, BLVRB, BPI, BPIFA1, BRI3BP, BSG, C1QBP, C2CD2L, C3, C4A, C4BPA, CA2, CAD, CALML3, CALR, CALU, CAMP, CAND1, CANX, CAP1, CAPG, CAPN1, CAPN2, CAPN5, CAPNS1, CAPS, CAPZA1, CAPZB, CAST, CAT, CBR1, CBX3, CCAR2, CCDC17, CCDC47, CCDC51, CCDC57, CCDC78, CCT2, CCT3, CCT4, CCT5, CCT8, CD14, CD38, CD44, CD47, CD59, CD63, CD74, CD81, CD82, CD9, CDC37, CDC50A, CDC50B, CDCP1, CDH1, CDIPT, CDS1, CDS2, CEP135, CERS2, CFAP44, CFL1, CHCHD3, CHD4, CHDH, CIMAP1B, CISD1, CISD2, CKAP4, CKB, CLCC1, CLDN1, CLDN3, CLIC1, CLIC6, CLINT1, CLPTM1, CLPTM1L, CLTA, CLTC, CLU, CMPK1, CNDP2, CNN1, CNNM3, CNOT1, CNP, COA3, COASY, COL1A2, COL7A1, COPA, COPB1, COPB2, CORO1A, COX4I1, COX5A, COX5B, COX6C, COX7A2, COX7B, COXFA4, CP, CPD, CPT1A, CPT2, CROCC, CRYM, CRYZ, CS, CSTB, CTNNA1, CTNNB1, CTNND1, CTSB, CTSD, CTSG, CTTN, CYB561, CYB5B, CYB5R1, CYB5R3, CYBA, CYBB, CYC1, CYFIP1, CYP1B1, CYP20A1, CYP2A6, CYP2J2, CYP2S1, CYP4B1, CYP4F11, CYP4F12, CYP4F2, DAD1, DARS1, DBNL, DCD, DCTN2, DDB1, DDOST, DDRGK1, DDX17, DDX18, DDX21, DDX39A, DDX3X, DDX5, DDX51, DDX6, DECR1, DERL1, DES, DGAT1, DHCR7, DHODH, DHRS13, DHRS3, DHRS7B, DHRS9, DHX15, DHX30, DHX9, DIDO1, DLAT, DLD, DLST, DMBT1, DNAH5, DNAH8, DNAH9, DNAJA3, DNAJB12, DNAJC11, DNAJC13, DSG2, DSG3, DSP, DUOX1, DUOX2, DYNC1H1, DYNC1I2, DYNC2H1, DYSF, ECE1, ECH1, ECHS1, ECI1, ECSIT, EEF1A1, EEF1B2, EEF1D, EEF2, EGFR, EHD4, EHHADH, EIF3A, EIF3C, EIF4A1, EIF4B, EIF4G1, EIF4G2, ELANE, ELAPOR1, ELAVL1, ELMOD2, EMC1, EMC3, EMC6, EMD, ENDOD1, ENO1, ENTPD3, EPB41L1, EPB42, EPCAM, EPHA2, EPHX1, EPPK1, EPRS1, EPX, ERAP1, ERBB2, ERGIC1, ERH, ERLIN1, ERLIN2, ERMP1, ERN2, ERO1A, ERP29, ERP44, ESYT1, ESYT2, ETFA, ETFDH, ETHE1, EVPL, EWSR1, EXD2, EZR, F11R, F3, FABP5, FAF2, FAM120A, FAM120B, FAM162A, FAM174A, FAM3C, FAM3D, FAM81B, FASN, FBL, FBP1, FDFT1, FDXR, FECH, FER1L6, FGA, FGB, FGG, FH, FKBP11, FKBP8, FLG2, FLNA, FLNB, FLOT1, FLOT2, FMO3, FN1, FUBP1, FUS, FUT2, FUT3, FUT6, FUT8, G3BP1, GAA, GALNT1, GALNT12, GALNT4, GALNT5, GALNT7, GANAB, GAR1, GCLC, GCN1, GDAP1, GDE1, GDI2, GDPD3, GET1, GFPT1, GHITM, GLB1, GLCE, GLG1, GLIPR2, GLUD1, GLUL, GNA11, GNAI1, GNAI2, GNAI3, GNAS, GNB1, GNG12, GNG5, GOLGB1, GOLM1, GOLM2, GOLT1B, GOSR1, GOT2, GPAA1, GPD2, GPI, GPR107, GPX1, GSN, GSR, GSTA1, GSTK1, GSTO1, GSTP1, H1-0, H1-1, H1-2, H1-5, H2AC1, H2AC7, H2BC1, H2BC3, HACD3, HACL2, HADH, HADHA, HADHB, HBD, HBG1, HDGF, HDLBP, HEBP2, HEXB, HIBADH, HIBCH, HINT2, HK1, HLA-A, HLA-B, HLA-DQB1, HLA-DRA, HLA-DRB1, HLA-DRB3, HM13, HMGCL, HMGCS2, HMGN1, HMGN2, HMOX2, HNRNPA1, HNRNPA1L2, HNRNPA2B1, HNRNPA3, HNRNPC, HNRNPCL1, HNRNPD, HNRNPDL, HNRNPF, HNRNPH1, HNRNPH3, HNRNPK, HNRNPL, HNRNPM, HNRNPR, HNRNPU, HNRNPUL2, HOXA4, HOXB4, HP, HP1BP3, HSD11B2, HSD17B10, HSD17B11, HSD17B12, HSD17B13, HSD17B4, HSD17B8, HSP90AA1, HSP90AB1, HSP90B1, HSPA1L, HSPA2, HSPA4, HSPA5, HSPA8, HSPA9, HSPB1, HSPD1, HSPE1, HTATIP2, HTT, HYOU1, ICAM3, IDH1, IDH2, IDH3A, IFI16, IFITM1, IGF1R, ILF3, IMMT, IQGAP1, ITGA2, ITGA3, ITGA6, ITGAM, ITGAV, ITGB1, ITGB2, ITGB4, ITPR1, ITPR3, ITPRIP, IVL, JAGN1, JUP, KHSRP, KIAA1217, KIAA2013, KIDINS220, KIF5B, KPNB1, KRT1, KRT10, KRT13, KRT14, KRT15, KRT16, KRT17, KRT18, KRT19, KRT2, KRT23, KRT24, KRT3, KRT4, KRT5, KRT6A, KRT7, KRT8, KRT80, KRT9, KTN1, LAMP1, LAP3, LAS1L, LASP1, LBR, LCN2, LCP1, LDHA, LDHB, LEMD3, LETM1, LETMD1, LGALS3, LGALS3BP, LIMA1, LLGL2, LMAN1, LMAN2, LMF2, LMNA, LMNB1, LMNB2, LMO7, LNPK, LPCAT2, LPCAT3, LPCAT4, LPGAT1, LRBA, LRIG1, LRPPRC, LRRC47, LRRC59, LRRFIP1, LSR, LSS, LTA4H, LTF, LY6D, LYN, LYST, LYZ, M6PR, MACROH2A1, MAGT1, MAN2A1, MAOA, MAOB, MAP4, MARCKS, MARCKSL1, MATR3, MBOAT2, MCCC1, MCU, MDH1, MDH2, ME2, MFF, MFN2, MGAT1, MGAT2, MGST1, MGST2, MGST3, MICU2, MLEC, MMGT1, MMP9, MNDA, MOGS, MPC2, MPO, MRPL15, MSN, MST1R, MT-ATP8, MT-CO2, MT-ND1, MT-ND4, MT-ND5, MTCH1, MTCH2, MTDH, MTFP1, MTLN, MUC1, MUC13, MUC16, MUC2, MUC4, MUC5AC, MUC5B, MVP, MX1, MXRA7, MYADM, MYBBP1A, MYH10, MYH11, MYH14, MYH9, MYL12A, MYL6, MYO1B, MYO1C, MYO1D, MYO5B, MYO5C, MYO6, MYO7B, MYOF, NACA, NAGK, NAMPT, NANS, NAP1L4, NAPRT, NASP, NAT10, NAV3, NCEH1, NCKAP1, NCLN, NCSTN, NDC1, NDUFA12, NDUFA13, NDUFB10, NDUFB4, NDUFB6, NDUFB7, NDUFB8, NDUFC2, NDUFS1, NDUFS2, NDUFS3, NDUFS7, NDUFS8, NEB, NECTIN4, NHERF1, NIBAN1, NIBAN2, NIPSNAP1, NIPSNAP2, NLN, NLRX1, NME3, NNT, NOLC1, NOMO1, NOMO2, NONO, NOP56, NOP58, NOS2, NPC1, NPEPPS, NPTN, NQO1, NSDHL, NSF, NUCB1, NUCB2, NUCLEOLIN, NUDC, NUMA1, NUP155, NUP160, NUP188, NUP205, NUP210, NUP93, OAS2, OAT, OCIAD1, OCIAD2, ODF2, OGDH, OLA1, OPA1, OSBPL5, OSBPL8, OSTC, OTUB1, OXA1L, OXCT1, P4HB, PABPC1, PAFAH1B1, PARK7, PBXIP1, PCBP2, PCM1, PCNT, PCYOX1, PDCD11, PDCD6IP, PDIA3, PDIA4, PDIA6, PDLIM1, PDXDC1, PDXK, PEBP1, PELP1, PEX11B, PFKL, PFKP, PFN1, PGAM1, PGAM5, PGD, PGK1, PGLS, PGM1, PGRMC1, PGRMC2, PHB2, PI4K2A, PIGG, PIGO, PIGR, PKM, PKP1, PKP2, PKP3, PLD2, PLEC, PLLP, PLPP3, PLS1, PLXNB2, PML, PNN, PNPLA6, POC5, PODXL, POF1B, POR, POTEE, PPA2, PPIB, PPL, PPOX, PPP1CA, PPP2R1A, PRAF2, PRDX1, PRDX2, PRDX3, PRDX4, PRDX5, PRDX6, PREB, PRKAR2A, PRKCSH, PRKDC, PRODH, PROM1, PROM2, PRPF19, PRPF6, PRPF8, PRRC2A, PRSS8, PRTN3, PSAP, PSEN1, PSMA1, PSMA3, PSMB2, PSMC2, PSMC3, PSMD2, PSME1, PSME2, PTBP1, PTDSS2, PTGES, PTGFRN, PTMA, PTMS, PTPMT1, PTPN1, PTPRC, PTPRJ, PYGB, QPCTL, QSOX1, RAB10, RAB11A, RAB13, RAB14, RAB1A, RAB21, RAB22A, RAB2A, RAB35, RAB37, RAB3D, RAB5A, RAB5B, RAB5C, RAB6A, RAB7A, RAC1, RACK1, RAD23B, RAI1, RALA, RANBP2, RAP1A, RARS1, RBBP4, RBM14, RBMX, RCN1, RDH10, RDH11, RDH14, REEP5, RER1, RETREG3, RETSAT, RHBDD2, RHOG, RHOT2, RMDN3, RMND1, RNASE3, RNF213, RNH1, RPL10, RPL10L, RPL11, RPL13, RPL14, RPL17, RPL18, RPL18A, RPL19, RPL23, RPL23A, RPL24, RPL26L1, RPL27A, RPL28, RPL3, RPL32, RPL34, RPL35, RPL35A, RPL4, RPL5, RPL6, RPL7, RPL8, RPLP2, RPN1, RPN2, RPS13, RPS14, RPS16, RPS18, RPS19, RPS20, RPS21, RPS23, RPS25, RPS27, RPS28, RPS3, RPS3A, RPS4X, RPS6, RPS7, RPS8, RPS9, RPSA, RRAS2, RRBP1, RSL1D1, RTN3, RTN4, RUVBL1, RUVBL2, S100A10, S100A11, S100A14, S100A16, S100A4, S100A6, S100A8, S100A9, S100P, SACK1H, SACM1L, SAFB, SAMHD1, SAMM50, SCAMP1, SCAMP2, SCAMP3, SCARB2, SCCPDH, SCEL, SCP2, SCRIB, SDC1, SDC4, SDHA, SDR16C5, SEC11A, SEC11C, SEC16A, SEC22B, SEC23IP, SEC61A1, SEC62, SEC63, SELENBP1, SELENOS, SELENOT, SERINC1, SERPINA1, SERPINB1, SERPINB3, SERPINB4, SERPINB5, SET, SF3A3, SF3B1, SF3B3, SFN, SFPQ, SFXN1, SFXN2, SFXN3, SFXN4, SGPL1, SH3BGRL, SHMT2, SIGIRR, SLC12A2, SLC12A6, SLC12A7, SLC16A1, SLC16A3, SLC1A4, SLC1A5, SLC20A2, SLC25A1, SLC25A10, SLC25A11, SLC25A12, SLC25A13, SLC25A17, SLC25A20, SLC25A22, SLC25A24, SLC25A3, SLC25A35, SLC25A4, SLC25A40, SLC25A5, SLC25A6, SLC27A1, SLC27A2, SLC27A3, SLC27A4, SLC2A1, SLC2A14, SLC30A5, SLC30A7, SLC33A1, SLC35A1, SLC35A3, SLC35B2, SLC37A4, SLC3A2, SLC44A1, SLC44A2, SLC44A4, SLC4A1, SLC4A4, SLC5A1, SLC66A2, SLC67A1, SLC6A14, SLC75A1, SLC9A1, SMARCA2, SMARCA5, SMC1A, SMC3, SMPD2, SMPD3, SMPD4, SNAP23, SND1, SNRNP200, SNRNP70, SNRPD3, SNRPF, SNTN, SOAT1, SOD1, SOD2, SORD, SORL1, SPAG6, SPATA18, SPCS2, SPCS3, SPEG, SPEN, SPTAN1, SPTBN1, SPTBN2, SRP68, SRPRA, SRPRB, SRRM2, SRRT, SRSF1, SRSF2, SRSF3, SRSF7, SSB, SSR1, SSR3, SSR4, ST13, ST14, ST3GAL4, STAT3, STEAP4, STIM1, STIM2, STING1, STIP1, STK11IP, STOM, STOML2, STOML3, STS, STT3A, STX12, STX18, STX4, STX5, STX7, STX8, STXBP3, SUCLA2, SUCLG1, SUCLG2, SUN1, SUN2, SURF1, SURF4, SYNCRIP, SYNE1, SYNE2, SYNGR1, SYNGR2, SYNJ2BP, SYVN1, TACSTD2, TAGLN2, TALDO1, TAP1, TAP2, TAPBP, TAPBPL, TARDBP, TBC1D1, TBL2, TCIRG1, TCOF1, TCP1, TECR, TEX10, TF, TFRC, TGM2, THRAP3, TIMM17B, TIMM50, TJP2, TJP3, TKT, TLN1, TLR3, TM7SF2, TM9SF1, TM9SF2, TM9SF3, TM9SF4, TMBIM6, TMC4, TMCO1, TMED1, TMED10, TMED2, TMED4, TMED7, TMED9, TMEM109, TMEM126A, TMEM128, TMEM14C, TMEM165, TMEM192, TMEM205, TMEM214, TMEM231, TMEM33, TMEM43, TMEM63A, TMEM63B, TMEM65, TMEM67, TMEM87A, TMPO, TMPRSS11D, TMPRSS4, TMSB4X, TMT1A, TMTC3, TMUB1, TMX1, TMX3, TMX4, TOMM22, TOMM40, TOMM6, TOMM70, TOP2B, TOR1AIP1, TPBG, TPD52, TPI1, TPM1, TPM3, TPM4, TPP1, TPPP3, TRAM1, TRIM28, TRIM29, TRIM56, TRIP11, TRIP12, TRPM4, TSGA10, TSPAN3, TST, TTN, TUBA1A, TUBB, TUBB1, TUBB2A, TUBB4B, TUFM, TUSC3, TXN, TYMP, U2AF1, UBA1, UBC, UBE2N, UBR4, UBXN1, UBXN4, UFL1, UGDH, UGGT1, UGT1A6, UGT2A1, UNC93B1, UPK3BL1, UQCRB, UQCRC1, UQCRC2, UQCRFS1, UQCRQ, USE1, USO1, USP5, USP9X, UTRN, VAMP2, VAMP8, VANGL1, VAPA, VARS1, VASP, VAT1, VCL, VCP, VDAC1, VDAC2, VDAC3, VIM, VPS13C, VTI1B, VWA8, WARS1, WASHC4, WDR1, WFS1, XRCC5, XRCC6, YARS2, YBX1, YBX3, YIF1A, YIPF3, YIPF6, YME1L1, YWHAB, YWHAE, YWHAG, YWHAH, YWHAZ, ZDHHC13, ZG16B, ZMPSTE24, ZNF185
